Paper: PMC6541591
Gene lists read by software from the paper's tables and supplementary files (Rummagene). Names were converted to human gene symbols, whatever the organism studied; row order is not kept.

Column: 41419_2019_1663_MOESM5_ESM.xlsx-Sheet1-Protein_name_MCF7-TC2N
Caption: and then the immunoprecipitate was subjected to further proteomic analysis. As shown in Table **S2**  Table S2
Genes (281): ATP5F1A PABPC1 S100A6 RPS6 ATAD3A H2BC12 PLB1 KRT17 HNRNPD ACTB RPS28 MATR3 SLC25A3 PPP1R12A ALB SACK1B G3BP1 MCRIP2 HSPA8 MYO1B KRT18 FUS XRCC5 EWSR1 DBN1 SEMA6B CCT3 SF3A3 NPM1 PKM DDX17 PSPC1 RPL6 TMOD3 RPL35A RPL28 EEF2 RPL35 TPT1 LDHB KRT19 ELAVL1 DNAJC13 RPS16 TUBA1B CAPZB NACC1 LRCH3 RPL39 PRRC2C TKT EIF5A SFPQ HNRNPR MAST1 PRRC2A CNBP RPL19 RPL36A GNAT1 CAPZA2 TUBA1C PFN1 RPS27 EIF3A RPL10A HNRNPA3 SVIL S100A14 RPS15A RPS11 DDX6 TJP2 HSPB1 RBBP4 MYO6 HNRNPUL1 UBA52 CSRP1 RPL23A RPL24 ANP32B RPS8 HELZ2 RPL4 EIF2S1 UPF1 FXR2 DHX30 CD59 NUDT21 FMR1 NUFIP2 SRSF6 RPS23 ALK RTCB MUC19 DHX9 PGAM5 HNRNPA0 RPL18 RPS9 PTBP1 PGK1 BASP1 HNRNPA1 RPL31 CRB1 HSPD1 GAPDH LARP4B YBX1 MYO5A RPS5 FAM120A HSPA9 BST2 ABCA7 RPL3 SERBP1 HNRNPDL NPRL3 TRA2B RPL29 PABPC4 GRN SPTAN1 HNRNPAB PA2G4 MYH9 EIF4G1 ILF3 RPS20 KRT9 TBX18 RPS18 HNRNPH1 CRIP2 RPL12 USP10 LGALS1 EIF3C RPL10 HSP90AA1 PRSS3 RPS14 RPL8 TAF15 MICALL2 CGN RACK1 ACAT2 TUBGCP6 TRIM21 ALYREF MX2 CLTC MT1X RPS7 HNRNPU LIMA1 RPL17 NONO OASL CCT7 H2AZ1 EIF3G SLC25A5 TSLIG3A DDX5 RPLP1 MYO1D EEF1A1 RPL7A SRSF2 RPL26 MIF IPO5 CASC3 RPLP0 GNG10 NXF3 FSCN1 KRT1 RPS12 CSPP1 RPL15 KRT28 HSPA5 SYNCRIP GSR TWIST1 HNRNPM ENO1 MYO5C RPL11 RPS3A GFRA1 KRT3 NQO1 G3BP2 TUBB FAU CAPRIN1 SRSF3 KPNB1 PHGDH MYO1C UBA1 ZC3HAV1 CALM1 COL7A1 HNRNPA2B1 TSEN2 RPL27A RPS3 MOV10 YWHAB RPS4X ATXN2L KHDRBS2 RPL34 RPS27A CBLN1 HSP90AB1 SRRM2 RPS19 ACTN4 RPS29 KRT8 SPTBN1 RPS2 H1-2 SRSF1 RPS25 GANAB RPL23 LDHA CIRBP EEF1G HSP90B1 EPHX1 DDX3X PEAK1 CCT6A ARHGAP17 HNRNPL ARF4 RPL14 PAICS RPL13 ACTBL2 RPL5 RPL18A PLEC TSN TNRC6C EIF2A RPL7 HSPA1A TJP1 CFL1 TFG RBM14 LARP1 THRAP3 HSPA6 TJP3 DDX1 EIF3B ACLY SRSF10 DYRK4 EIF4A1 LSM12 SLK MT2A RPS24 PRDX1 FXR1

Column: 41419_2019_1663_MOESM5_ESM.xlsx-Sheet1-Protein_name_MDA-MB-231-TC2N
Caption: and then the immunoprecipitate was subjected to further proteomic analysis. As shown in Table **S2**  Table S2
Genes (245): NUCKS1 LRCH3 ATP5F1A NPM1 ALB SLC35H1 TJP3 GRN FASN LIN9 HSPA5 PTBP1 TC2N RPS6 RPS16 RPS5 LGALS1 EIF3B CRIP2 C1QBP SHQ1 SPTAN1 ALK KPNB1 RPL28 RPL35 MATR3 GIGYF2 HNRNPD ENSA G3BP1 LIMA1 EIF3G RPL36 HNRNPA1 CAPZA1 NUCLEOLIN PYM1 PRRC2A PPIA ENO1 NUFIP2 ACTB HSP90AA1 TUBA1C EIF2A PDAP1 RPL12 CENPVL2 PRDX1 YWHAB TSN RPL13 HSPB1 LARP4 RPL22 ATP5ME PKM CCT3 RPL11 EIF4A1 RPS3A RPL24 RPS19 CAPRIN1 TJP1 NHERF1 MTHFD1 HSPB8 H2BC12 PRSS1 SLC25A3 RPL10A PTMA MYO6 FAU TUBA1B MT2A SLC30A4 RPL14 KRT8 TKT TRIM21 HSP90B1 ALDOA CAPZB RPL26 SLC3A2 HNRNPM PITPNM2 CEP350 PPP1R12A HELZ2 FXR2 EWSR1 EIF5B H2AZ1 RPL7 RPS27A RPN2 DUSP3 CGN HSPA8 XRCC6 FXR1 RPL31 RPS25 RPL6 RPL23A PLEC RPS24 RPL3 DDX6 S100A14 XRCC5 AIF1L KANSL1 EEF2 FUS RPL8 HSPD1 ATP5F1B BTBD7 SLIRP RPS29 MYO1C UBA52 LDHA DDX5 LDHB RPL23 TESC RPS3 TJP2 YBX1 RPL19 SRSF6 RPS14 PGK1 SRSF3 RPS18 FUBP3 KRT9 ARL6IP4 ZBTB10 STIP1 PSPC1 EIF3A CCDC124 ACAT2 RPLP2 SUB1 ATXN2L RPS9 UPF1 RPL17 YBX3 HSPA9 RPS28 NONO CIRBP CSRP1 RPL7A S100A6 SPTBN2 RPL34 DDX17 RPS27 PFN1 PABPC1 MUC5B RPS23 KRT18 MX2 RPS4X ANP32B MARCKSL1 EIF4G1 SERBP1 CTNNA1 SF1 RPS2 BAG3 HSPA1A IPO5 H1-2 PRSS3 RPL4 RPL36A EIF4B DSP SRSF1 CBX3 PGAM1 RPL35A SRRM2 MDH2 TUBB HSP90AB1 EEF1G RPL27A GFRA1 KRT19 SYNCRIP LSM12 PA2G4 RANBP1 ARHGAP17 EEF1D ACTBL2 RBM14 GAPDH DDX1 RPLP0 SSB HNRNPAB RPS11 HNRNPH1 EEF1A1 RPL32 EIF5A GPI CEP43 RPL18A TFG PAICS RPLP1 USP10 PABPC4 RPL18 RPS8 MT1X RPL15 ALYREF CNBP CALM1 RPL29 TMOD3 HNRNPA2B1 CFL1 FAM120A SFPQ MYH9 SRSF4 LARP1
